Paper: PMC11598892
Source: Rummagene, which extracts columns of genes from supplementary tables. Genes are given as human symbols even where the study used another organism, and not in the table's order.

Column: viruses-16-01718.nxml-Table_1-Gene_Name
Genes (20): IFNA1, IFNA2, IFNAR1, IFNAR2, IFNB1, IFNE, IFNG, IFNK, IFNW1, IL12A, IL12B, IL6, IRAK3, ISG15, TLR2, TLR3, TLR4, TLR7, TLR8, TLR9

Column: viruses-16-01718.nxml-Table_2-Gene_Name
Genes (6): TLR2, TLR3, TLR4, TLR7, TLR8, TLR9

Column: viruses-16-01718.nxml-Table_3-Gene_Name
Genes (7): IFNA1, IFNA2, IFNB1, IFNE, IFNG, IFNK, IFNW1

Column: viruses-16-01718.nxml-Table_5-Gene_Name
Genes (5): IFNAR1, IFNAR2, IRAK3, ISG15, JAK1
